Paper: PMC6558376
Source: Rummagene, which extracts columns of genes from supplementary tables. Genes are given as human symbols even where the study used another organism, and not in the table's order.

Column: Table_1.DOCX-0-Gene
Caption: See Table 1 for the clinical and demographical characterization of the study population and **Supplementary Table 1**  Click here for additional data file
Genes (6): ATL1, CYP27A1, CYP7B1, SPAST, SPG11, SPG7
